Paper: PMC11094944
Source: Rummagene, which extracts columns of genes from supplementary tables. Genes are given as human symbols even where the study used another organism, and not in the table's order.

Column: 12864_2024_10396_MOESM2_ESM.docx-0-Gene_name
Genes (35): GMDS NF1 HBB GLIS1 JAZF1 LRRK2 ARID2 MYO3B OTUD1 CDC42BPB EBF4 MBNL1 HERC1 TNFAIP3 PRLR PREP ATP8B4 CXCL6 LGALS12 KAT7 TDRD3 RXFP2 MITF PANK2 TEAD1 NOL4 ARHGAP20 OXCT1 CRADD WDR36 TARBP1 IGF2BP3 ATP23 RIPK1 IL33

Column: 12864_2024_10396_MOESM4_ESM.docx-0-Gene_name
Genes (10): CRADD ADAR KLHL1 ARID2 KLRF1 PAPSS2 LIN52 FAIM2 RXFP2 DYNC1LI1

Column: 12864_2024_10396_MOESM5_ESM.docx-0-Input
Genes (6): PAPSS2 LIN52 ADAR DYNC1LI1 ARID2 RXFP2
